Source: Rummagene, which extracts columns of genes from supplementary tables. Genes are given as human symbols even where the study used another organism, and not in the table's order.

Genes (10): RAC1 BCL2 LAMP1 CD86 PARP9 GPR132 LIPA MRC1 ABCA1 ELMO1
Column: 13287_2026_5106_MOESM1_ESM.pdf-0-Antibody

Paper: PMC13548560
